Paper: PMC7078315
Source: Rummagene, which extracts columns of genes from supplementary tables. Genes are given as human symbols even where the study used another organism, and not in the table's order.

Column: 41416_2019_718_MOESM1_ESM.docx-1-Unnamed_0; 41416_2019_718_MOESM1_ESM.docx-2-Unnamed_0
Caption: in terms of time and cost-effectiveness. Details of the method can be found in **Supplementary Materials and Methods**  Supplemental Material
Genes (8): AGR2, CHI3L1, DNAH17, FSTL1, MUC16, PEBP4, SLPI, WFDC2
